Paper: PMC11760979
Source: Rummagene, which extracts columns of genes from supplementary tables. Genes are given as human symbols even where the study used another organism, and not in the table's order.

Column: gkaf001_supplemental_file.pdf-2-3
Genes (20): ATF5 CCNA1 CCND3 CENPE DKK1 EOMES ERCC4 ETS1 FOSL1 GATA6 HES1 JDP2 KLF9 MEIS2 MESP1 MIXL1 MYC NANOG SOX4 UTF1

Column: gkaf001_supplemental_file.pdf-7-CTCF
Genes (13): CTCFL EOMES FOXA1 GATA1 GATA2 GATA3 GATA4 SOX10 SOX2 SOX3 SOX6 TEAD2 TEAD4
